Source: Rummagene, which extracts columns of genes from supplementary tables. Genes are given as human symbols even where the study used another organism, and not in the table's order.

Genes (839): HLA-DOB, TCN2, PLXNC1, CXCL8, LTA, FCGR3A, IL17RD, LIFR, IL22RA2, C1QL3, CD247, TNFRSF10D, TFRC, ICOS, LILRA6, NCR3, IRF2, GZMM, TLR4, DKC1, CD99L2, MME, IRF1, STAT5B, LY9, IL17RA, IFNGR1, NOS2, CCR1, CXCR5, NCF2, RNASE7, LILRB2, IL17RC, SLAMF7, FLT3, C2, CD209, KLRC1, A2M, B2M, IL17A, JAK2, CLEC10A, IL7R, CD24, IL1RAPL2, CYSLTR1, IL10RA, IL38, PSMB7, CCR3, CD300LG, SOCS7, LAMP1, IFI35, CD40, C1R, PTPRCAP, ICAM1, FCER1A, INSR, CD63, BSG, ALK, CCL18, HLA-DRA, IL9R, CD2BP2, IL12B, ZAP70, DEFB105A, SDC1, XRCC5, C1QB, SOCS5, CD83, LTF, CFHR4, CFHR5, PTPN22, AIMP1, SLAMF1, SIGLEC6, CHL1, IL9, KIR3DL3, WASF3, CASP8, CSF2RB, LTB4R2, MSR1, CLEC4E, CD79A, MYD88, CCL13, LCK, CD300C, HLA-DPB1, DOCK2, CX3CR1, HMMR, LIF, LIG1, IL36G, CRADD, PSMB9, SIGLEC1, MS4A3, PTGFRN, IL23A, CD70, GPR183, HLA-E, CCRL2, IL31RA, CEBPE, ITGAX, TNFRSF8, ACE, IL31, IL13, S100A8, IRF9, SIGIRR, PPP3CC, CLEC6A, TNFSF4, GZMK, CCL3L1, ILF2, ITGA3, IFI16, MBL2, CD5L, KIR2DL2, IL17RE, CD6, CASP7, PROCR, IL7, POMC, CD79B, SH2D1A, CYTL1, KIR2DL4, CMTM4, FASLG, CEACAM6, CCL24, CD300A, POLR1G, TNFRSF1A, CXCR2, TNFSF13B, CASP2, CD180, ICAM2, GP1BA, KIR2DS4, IFIT1, WIPF1, CASP3, CD82, ABCB1, TNFSF14, C1QTNF2, CLEC4A, DEFB106A, CXCL14, CCR6, NFATC4, CEACAM8, TNFSF13, ITGA5, CXCR3, PPBP, NDUFS3, C8A, DEFA6, DCD, CFHR2, NECTIN1, C1RL, CXCL3, CXCL11, IGF2R, IL26, LY86, LITAF, EPO, CD8A, MIF, IFT54, MRC2, TRAF6, CD96, IFNL2, TLR2, PSME3, EBF1, JMJD6, MICA, PSME2, CD1D, C1QTNF4, CD2AP, KLRC2, TLR5, IL1R2, IDO1, CCL16, A2ML1, DEFB123, STAT2, TNFRSF13C, ITGAE, STAT3, TNFRSF9, IFNL3, ENG, TNFSF12, C4BPA, IRAK4, CXCL12, CEACAM3, KIR2DL3, C1QL2, RIPK1, CD58, CMTM5, DEFB119, ADA, ERGIC2, DEFB103A, CSF1R, C1QTNF7, SIVA1, FCRLA, CD74, CCR4, CD22, CD81, IL13RA1, HLA-DQB1, IL11, UNG, NFATC3, CMTM2, KIR3DL2, CMTM3, HLA-DRB3, IL6, IGSF8, SIGLEC15, CR1, CD99, HLA-F, NCAM1, CCL1, IGF1R, CANX, XCL2, CLEC5A, PROM1, SCARB2, CD3D, SIGLEC5, IL17F, CR2, TRADD, FGFR1, IL15RA, PPIA, TRAF4, CLIP2, PDGFRB, PRNP, IL36A, LILRB1, CASP1, NFATC2, STAT4, IRF8, IL3, STAT6, PGLYRP3, IL5, KIT, IL15, CISH, CD46, BST1, CCL3L3, C1QTNF5, SOCS6, HTN3, CD109, ICAM4, CD300E, PRDX6, SEMA4D, GZMB, CXCL13, ADAM17, CTLA4, POU2AF1, CYBB, IL1RAP, CFI, SH2B2, CXCL6, HAMP, VPREB1, CD33, MELTF, C7, PLAUR, LILRA4, IL10, CASP10, CFH, TSPYL2, CCR2, PPP3CA, IL21, ICOSLG, PDCD1LG2, CLEC4M, SMARCAL1, LYZ, XCR1, IL6ST, CCL7, TNFRSF1B, CD34, TRAF5, IL22, IRAK2, IFI27, CLEC4C, G6PD, CHUK, DEFA1, CMTM6, PTPRJ, NFKBIA, HRH2, CD40LG, PSG1, CRLF3, SELP, SCARB1, RFX1, CMTM1, GYPB, BLM, IFITM1, BCAM, CCL14, GZMA, LAX1, CD200R1, LAMP2, NECTIN2, CD59, CD207, PVR, CXCL1, HLA-B, KIR2DS5, LAMP3, CSF2, ITGAM, LILRA3, PLK3, IL37, ITGB2, BCAP31, ALCAM, CCL5, FCAMR, C5AR1, ISG20, LY96, CD1E, C4BPB, JAK1, PSIP1, CD7, RELA, TRAF1, C1QBP, CFP, CR1L, RAG2, CEACAM1, CTSS, HLA-C, PPP3R1, IL21R, CCL27, SELE, SOCS1, CCR8, CD151, MPL, ADAM10, PDCD1, FOXP3, BTLA, THBD, C1QTNF3, IL36B, TLR1, MPO, CAMP, LAIR1, KDR, FCGR2C, CD101, PSMB6, ULBP1, CD68, FCGR2A, FCGR2B, C4A, ILF3, MRC1, TNFSF8, IL12RB2, JAK3, SLC7A5, CEACAM5, KLRK1, ITGA6, IL25, MARCO, DEFA3, PAFAH1B1, CD19, HLA-DOA, CCL8, LILRA1, FCGR3B, KIR2DL5A, SLC3A2, DEFA5, ITGB3, IFNAR2, CCR10, PPP3CB, ZEB1, CXCL5, PAFAH1B3, CCL23, CCR7, IL36RN, DDR1, NCF4, PTPRC, EBF2, IL17C, CFD, ITGAL, CASP6, CTSG, PGLYRP1, CD226, IL20, NPTN, TRAF2, KIR2DS1, CSF3R, SEMA7A, PLA2R1, CD28, PSMB5, CCR9, ITGAD, IL16, C1QL4, NFIL3, LILRB3, CXCR6, IL2RB, LIG4, TICAM2, LILRB4, TNFRSF10A, SOCS4, CCL28, TAP1, CCL4L1, IGLL1, RFXAP, CCL17, CRP, HLA-DQA1, CD164L2, CLEC7A, C1QA, MRE11, C5, IL18R1, HPS3, MS4A5, AICDA, CD160, PSMB10, HLA-DMA, CD200, IL4, TNFRSF14, SLAMF6, IFNLR1, IL6R, SIRPA, CD4, MYLK, CXCL16, ADAM8, TRAF3, GP5, SOCS2, MICB, ATM, FADD, TCF7, IL12RB1, CCL20, IL24, AGFG1, C1S, IRAK1, IFI44L, FCER1G, FGFR2, TOLLIP, PARP1, CDH5, IFNB1, CCL15, IL27RA, FCAR, HLA-DRB5, NBN, CLCF1, PLA2G7, IL32, NFATC1, IL23R, TDP2, DCLRE1C, SDF2, C6, IL1RN, CCL3, CD320, LY75, IL22RA1, CD72, PRG2, SLC44A1, STAT1, FYN, C1QC, CD80, CD52, FCER2, ITGB4, CD302, WAS, NCR1, IFNG, PSTPIP1, CD36, C8B, LILRA2, IRF5, PDGFRA, ADGRE3, MCAM, FCGR1A, IL3RA, ENTPD1, TLR9, CADM2, RFX5, MASP2, CD84, IL1RAPL1, CD37, CIITA, CKLF, XCL1, CRLF1, IL17B, PGLYRP2, SDF2L1, CD9, MUC1, GP1BB, CFHR3, KIR2DS2, TNFRSF17, TNFRSF10C, LILRB5, CD1C, ITGA2B, CD38, CD69, TEK, CMKLR1, DEFA4, TAPBP, IL17RB, SELPLG, CCL26, IFIT2, ST6GAL1, IFIT1B, TNFSF10, TNFRSF11A, PPP3R2, NOCT, LPO, FCGRT, CSF1, CD86, MST1R, MX1, IL18RAP, TNFRSF4, HLA-DMB, FCRL5, MS4A1, CYBA, CD274, CCL21, MBP, IKBKB, KEL, PSME1, IL4I1, TNFRSF10B, WFDC12, IL18BP, SLC4A1, ANPEP, IL13RA2, RHD, IRAK1BP1, LTB4R, IFIT3, TNFRSF13B, PRSS16, IL1R1, CD163, CD3E, CD47, LCP2, GNLY, KIR3DL1, NCR2, TNFSF15, LTB, GYPA, TNFRSF18, CD300LB, CCL2, C3, CLIP1, MASP1, RHAG, CD48, PF4, HLA-DPA1, ITGA4, ELP1, PIK3CG, CX3CL1, IL12A, JCHAIN, PSMB8, TAP2, IL2, F3, HLA-DQB2, IL11RA, IL1A, TAL1, IKBKG, RFXANK, DEFB1, CD53, IL1B, C3AR1, ICAM3, C4B, BATF, CSF2RA, IL20RA, BST2, CD244, ENC1, FOXK2, TCF3, GP9, ITGB1, PTAFR, CD300LF, PRF1, SOD1, RHCE, ITFG1, TLR3, IL27, HRH4, C9, PPP2CA, BTK, ITGA1, C1QTNF6, TNF, GUSB, IL10RB, FGFR4, HSP90B1, CCL4, C8G, SCGB3A1, LEAP2, SOCS3, CXCL2, CD93, IRAK3, KLRD1, COLEC12, BANK1, IL4R, ACKR1, SELL, CCL22, IL5RA, SERPING1, CRLF2, THY1, ACKR3, CMTM8, SPN, RELB, CD27, IL2RG, CD55, CCL11, ANP32B, IKBKE, HLA-DRB4, IL17D, LTBR, GYPC, PAFAH1B2, VCAM1, CMTM7, HLA-A, CFHR1, MR1, TBX21, NT5E, CFB, MAPK14, CCL19, CLEC12A, NOD2, PAFAH2, CXCL10, LAG3, LAIR2, CD44, CSF3, KIR2DL1, FAS, TNFRSF12A, L1CAM, TIMP1, CLEC4D, CD5, IL18, CCL25, ITGAV, ITGA2, CLU, EPX, ABCF1, CXCL9, CD8B, DPP4, CD164, IL2RA, PECAM1, CD1B, GYPE, PILRA, PDGFB, FUT3, KLRB1, IL36R, LILRA5, FGFR3, TRAF7, RAG1, CD2, CCL4L2, AIRE, FOXN1, TYK2, CD177, LRP1, TSPAN7, CD276, WASF1, CD1A, TNFSF11, CCR5, CD14, TIRAP, CD248, SOD3, IL33R, IL19, RAC2, PSMF1, C1QL1, CXCR4, IFNL1, CD3G, PLAA, YWHAZ
Column: 1745-7580-4-4-S1.xls-Proteins_of_immunome-Protein_symbol
Caption: most linked protein with 37 interactions. 64 of the 584 proteins have more than **1**  Additional file 1Proteins of the protein interaction network of the human immune system. Basic information, including protein name, Entrez Gene ID for the coding gene, evolutionary level and degree, is listed for all the proteins in the human immunome PPI network  Click here for file

Paper: PMC2373292
